Gene lists read by software from the paper's tables and supplementary files (Rummagene). Names were converted to human gene symbols, whatever the organism studied; row order is not kept.

Genes (129): PAX7, CTNNB1, ADAM10, IL6, RAB23, FOXO3, WT1, MPG, XPA, RGS16, PAX9, THRA, ACOX1, CYSLTR1, INSR, IL10, APC, TGFB1I1, CDX2, ZNF613, MLX, BSCL2, FOXO4, AR, FOLR1, NFE2L2, ADGRF5, APOE, MYD88, HOXA2, PRDM1, PPARG, MAP1LC3B, PTHLH, FN1, GLI2, TP63, SNCA, F2, HOXA13, PRRX1, MTNR1B, TCF15, TWSG1, PAX1, KDM6A, DOT1L, SMAD1, NR4A2, NR2F1, STAT3, ALKBH5, ERCC4, NR0B1, PIM1, LOXL2, LTBP4, METTL14, OSR2, NKX3-2, HMGN1, HNF4A, FOXA2, MTNR1A, PAPPA, HNF1B, FOXN1, KLF2, GATA4, NR0B2, PTEN, NFKBID, LIN7A, PRKACA, ERRFI1, LAMP1, LIN7B, TAF10, FZD8, PIM2, TRPM8, PLAGL1, CBX2, LBP, TCF7L2, NEIL2, PDE6B, FLT1, PML, TP73, CAV1, BMP10, EP300, FOXO1, MAD2L1, MAZ, GTF2B, FOXA1, KRT18, PIM3, GNPTAB, NCKAP1L, ALDH3A2, PAX3, KDM4D, PRRX2, TAF4, IGF2, HNF1A, ZNRF3, TOX, PTGFR, MXD3, LEP, FRS2, CALCB, SPRY2, ERFE, NR1H2, ABCC8, GNA11, GLI3, ELP3, ERCC3, IHH, MXD4, MESP2, THRAP3, XBP1
Column: 41467_2022_34081_MOESM12_ESM.xlsx-5_C1_upstream_regulators-2000-2022_QIAGEN_All_rights_reserved
Caption: In parallel, we sequenced KPC-shBrca2 and KPC-shControl cells (Supplementary Figure 5d–f and Supplementary Data **9**)  Supplementary Data 9

Genes (379): PFN1, SETD2, DRD2, PPARD, PLAT, ALKBH5, IL10RA, NOD1, PARP1, SCGB1A1, CCN2, NLRP3, DAB2, PSMB9, PLA2G2E, UPF1, MAP2K7, NR4A1, RBBP8, CSF1R, NOSTRIN, GON4L, TEAD1, TRPC3, COL6A1, GSN, PRKAA1, GJA1, IL6R, RRP1B, MYF6, GPER1, HNRNPR, CEBPD, AMBRA1, HPGDS, COL5A1, CYP1B1, MAPK1, HOXA4, AGTR1, ERBB2, NPC1, RDH16, ELK3, FOSB, TIMP3, GIP, CYP1A2, PPARG, CERT1, TNFSF12, NBEAL2, RIPK2, DICER1, LAMP2, MSI2, TIRAP, EGR1, GLIS2, IL4, ARID4B, CCN4, STAT1, FZD7, MRTFA, YAP1, MYBL2, CDH16, GNAQ, CCDC80, HSF4, E2F6, NOS3, NFIC, TMEM79, HIF1A, FOXM1, RAPGEF3, MAPK9, PPARGC1A, ADAM12, DEK, FTH1, GPC3, ADAM19, SGPL1, LGALS3BP, PSMB10, CCND3, MYC, CYP4A11, ACVRL1, TICAM1, CCL1, FOSL1, CASR, METTL14, SNAI1, SPINT1, IL1B, STK4, AHR, ATF3, IRAK4, PINK1, CD53, CSF1, TBXA2R, CCND2, IKBKB, TNF, KLF9, DDR1, MET, DIO1, KDM4D, ITGB1, MCL1, ZMIZ1, SOX11, TAF4, CALR, JUN, AK1, SPARC, CAPNS1, CD200R1, PTEN, CCN5, PTGER2, SULT1E1, ADRA2B, SIX3, PTPRC, GATA4, PKP2, SMURF2, TRIM23, KRIT1, ROR2, IGFBP2, MST1, ACE2, E2F5, ODC1, PDE3A, EPHX2, AR, MFGE8, LIN28A, GAS2L3, BGN, RHOA, IFNAR1, RNF187, NR1H3, DDX25, PTPN2, STX2, FOXP3, JARID2, IFNLR1, RECK, GTF2I, ADIPOQ, CEBPB, CCR2, TREM2, NREP, CD44, ELN, USP2, PSMB8, LEP, TNFRSF11A, CDKN1A, SOX6, CEBPA, CLCN1, SREBF1, SKIL, IL6, DGKZ, OSM, PECAM1, NAE1, KLF6, ROCK1, IKZF1, MAPKAPK2, PIWIL2, ZIC1, IRF8, PROCR, TP53, MOG, MAP3K1, IQGAP2, IRF1, MRTFB, NT5E, KCNK2, PRL, DACT3, CLU, PRKACA, DDX3X, LDLR, NOP58, P2RY2, MAPK8, MED1, RBCK1, VCP, ITGB6, SUPT16H, SMO, PRKAA2, INHA, OGA, HMGB2, SMAD3, CRTAP, PER2, PRKG1, FECH, IL17A, ASIP, PSMB11, MED13, AKIRIN2, RAF1, NFKBIA, ADRM1, TRIM21, ZIC2, FBXO4, LOXL2, ICAM1, MAOA, STING1, TNFAIP3, P2RY4, MAF, FOXF1, KLKB1, SPTLC2, MMP12, MYD88, SLC9A1, EAF2, MFAP4, RNF11, TNFRSF1A, NOD2, SNAI2, KLF11, ENG, ARNT, NOTCH3, EIF4E, PLAUR, E2F2, CDH2, APOM, STK3, NR3C2, CXCR3, FAM3B, FBN1, PTH1R, COL1A2, CHUK, CYP1A1, COL9A1, SOX5, AGAP2, WNT7B, EPRS1, SOX18, JUNB, PPARA, P2RY1, NFKBIE, HPN, PHB1, SPI1, ADAMTS18, NR1H2, NOX4, TRPV4, DIO3, FKBP4, CTNNB1, TLR7, TFF2, BMP10, FOXA2, KIF1B, HTATIP2, FZD8, PITX2, MST1R, ASF1A, SULF2, OLA1, TEX11, ANTXR2, HSD17B3, PRDX2, XDH, FBXL5, PROC, S100A8, ARAF, USP20, ISLR, WWP2, NDST2, PFKFB3, PRKCZ, HSF1, MIF, TRAF3IP2, FAS, ZMIZ2, PDE3B, PIEZO1, PEX5L, NQO2, PTK2, CAV1, PER1, FBXO31, SAV1, ATG16L1, PRKAR1A, S1PR2, NR5A2, SCAP, SOCS1, SMAD4, EFEMP2, SLC9A3, CNR2, CDC73, APP, ZBP1, SDHB, CHRM3, ARID4A, FDFT1, EGFR, NFKBIB, STK40, MAP3K14, APOE, C1QTNF1, TRPM7, C9, ING4, ABCB4, GPC6, ITGB2, RNF111, CSNK1A1, BTG2, CTBP2, NFKB2, TGFBR2, BAP1, IFNG, SOD1, KLF5, NUMB, PLCG1, UBE3A, COLQ
Column: 41467_2022_34081_MOESM12_ESM.xlsx-6_C2_upstream_regulators-2000-2022_QIAGEN_All_rights_reserved
Caption: In parallel, we sequenced KPC-shBrca2 and KPC-shControl cells (Supplementary Figure 5d–f and Supplementary Data **9**)  Supplementary Data 9

Genes (361): RAI14, SCT, GAS1, FAP, SERPINA1, COL6A3, MDK, SERF2, PDLIM3, LPP, COPZ2, PLOD2, SCARF2, KLK4, NTM, BMP1, MYL9, TGFB1I1, PDGFRL, STMN2, VCAM1, OSTC, NDUFC2, TIMP2, NUPR1, PAWR, MYOF, ATXN1, KIAA1217, LUM, P3H4, SELENOM, HERPUD1, FBLN2, RGS16, TRIM59, TUBB, ELOB, GPX8, FLNA, FOSL2, PLAU, BRI3, FNDC1, ARF4, ATOX1, EDNRA, ALDH1B1, CD55, P4HA1, SEC24D, HTRA1, MAF, ANTXR1, DSTN, ACTA2, IFI27, PDLIM5, FKBP7, ANKH, SMCO4, CDC42EP3, TIMP3, DUSP10, COL6A2, CALD1, KDELR2, CALM2, CYP26A1, CFL1, CEMIP, S100A6, ACTG1, LRRC17, EPYC, DAP, SLC44A1, PDPN, CNN2, ID2, COL12A1, CTHRC1, TPM1, SCUBE3, PALLD, EDIL3, VSNL1, CDK2AP1, IGFBP3, CAV1, GJB2, CALU, MYLK, MARCKS, HCFC1R1, MICOS10, ADAMTS12, ADAM12, MMP11, PLAT, GALNT1, S100A11, MMP14, ITM2C, BCAT1, DCBLD1, MFAP5, MITF, CKAP4, FIBIN, COL1A1, SOX4, IGFL2, MAGED1, WIPF1, COL5A1, PLS3, CHPF, SUGCT, NOX4, SPHK1, ILK, CTNNB1, RIN2, ADAMTS6, CAPZB, SMARCB1, RRBP1, NREP, ADRA2A, VKORC1, ACTN1, THBS2, WNK1, SYTL2, LGALS1, SPATS2L, PPIC, C1orf198, MMP2, SERPINH1, PRSS23, MGST3, SULF1, TPM2, TNFRSF19, INHBA, TMEM158, C1QTNF3, COMP, WNT2, RCAN1, PTS, PODNL1, ID3, FNDC3B, TAGLN, PDZK1IP1, PFN2, PTK7, FAM3C, NBL1, PDLIM2, SCUBE2, GRP, ACTB, WDR1, MSRB3, COL5A2, HSPA5, COL6A1, CERCAM, TPST2, TMSB10, KIF26B, UNC5B, COXFA4, CAVIN1, TPM4, NUAK1, LMO7, CNN3, PKM, ISM1, CLIC4, ANGPTL2, DLX5, RAB2A, FN1, ENPP1, PDGFC, SLC16A3, PPFIBP1, NRP2, PDLIM7, MYDGF, MINDY2, CTSZ, OST4, MARVELD1, TGFBI, ID1, COL8A2, MXRA5, ITGB1, ARL4C, PLOD1, AOPEP, TWIST1, SEC23A, DCXR, GPC1, ZFP36L1, S100A16, F13A1, COL10A1, PERP, CD9, GJA1, COL8A1, GNAI2, GASK1B, HSPA1A, NDUFA12, RCN3, HSPA1B, ADM, AEBP1, GREM1, MYL12A, PAM, MIF, P3H1, ENAH, UBE2E2, PXDN, NICOL1, MMP7, EFEMP2, MYH10, LRRC15, FLNB, POSTN, MRPS6, TMEM160, AHNAK2, COL3A1, CD99, THY1, S100A4, SLC38A5, C1QTNF6, ITGB5, FST, PLIN3, ISLR, SH3PXD2A, RARRES2, VCL, PARVA, VOPP1, RUNX2, RABAC1, SDC2, ZNF503, TUBA1A, PTPN14, FZD1, CMTM3, GOLM1, HILPDA, SHISA2, ISG15, ACKR3, CNTN1, GAPDH, FAM114A1, MXRA8, GLT8D2, COL1A2, SSR3, DIO2, TRAPPC1, CHN1, CTSK, MATN3, SULF2, FBXO32, SDC1, FRMD6, P4HB, ATP5F1E, PRRX1, SIK1, CXCL14, CADM1, CALB2, MYH9, FOXP1, PLEC, MYL6, ASPN, ACTG2, ANXA2, CAVIN3, BASP1, SYNDIG1, PYCR1, KDELR3, IL32, FKBP9, TCF12, ZBED1, OMD, TSPAN4, MORF4L1, DPYSL3, ITGA11, PCDH7, CCND1, FKBP10, RPS4Y1, RALA, HSD17B6, MICAL2, CARHSP1, GOPC, SEC31A, TSPO, COL11A1, SPOCK1, SLC6A6, PTHLH, VGLL4, FBN1, ETV1, PTTG1IP, NKD2, RTN4, FSCN1, PLPP4, VCAN, TCF4, DSG2, MICU1, CDH11, LOXL1, MFAP2, TMED9, SPARC, DERL3, CTSB, IER2, LOXL2, CREB3L1, SGIP1, IGF2, RAB31, TPI1, C5orf46, PPIB
Column: 41467_2022_34081_MOESM5_ESM.xlsx-Top_DE_genes_per_cluster-Cluster_0
Caption: passed QC (see Methods) revealed 7 distinct CAF subtypes (Fig. 1i, j, Supplementary Data **2**)  Supplementary Data 2

Genes (293): MAP1B, INMT, HSPB6, TNFSF13B, KCNMB1, SFRP4, MOXD1, RASL11B, TFPI, HAND2, MPHOSPH8, SRPX, MGP, ABCA6, TXNIP, PCOLCE, NTRK2, LAMB1, CLSTN3, QPCT, ANO1, RBMS3, CTSC, SPRY1, PGF, SAMD11, LMO4, PTEN, PSAP, IGFBP7, HOPX, SMARCA2, NT5DC2, HSPG2, SUSD2, NPDC1, ABCA10, ACVRL1, CBX6, CD302, LTBP4, PLBD1, IQGAP2, CST2, MEST, LTBP1, UQCC5, C1R, C7, GPBAR1, ADAMTSL2, PPP1CC, EPB41L2, FBLN5, GSTM5, COL4A1, EPHX1, PID1, F2R, ISLR, CYP1B1, CDO1, FXYD2, DEPP1, CEBPD, SSPN, SERPINF1, CLEC11A, ABCA8, MTUS1, CTSF, BEX3, LHFPL6, SGCE, CD81, TCEAL1, SCN7A, GSN, ENG, NRXN2, PTGIR, NDRG2, COL4A2, OLFML3, RAMP1, NFIC, PROS1, BGN, LUM, CTRB2, CLU, SLC29A1, TSC22D3, LRRC32, PKDCC, ZBTB20, ITGA1, PDGFRB, GADD45A, NR2F1, PDK4, CPQ, GUCY1A1, PHLDA3, LTBP3, LTBP2, OGN, FBLN1, ADGRA2, F2RL2, RARRES1, ASPN, GPC3, IFITM1, NFIA, A2M, PEBP1, ZNF704, ITM2A, PDGFRA, RERG, HSD11B1, ADD3, SERPING1, PLTP, TGFB3, PNISR, TMEM100, CRISPLD2, MFAP4, APOE, IGFBP5, ALDH1A1, ALDH2, PLAAT4, NDN, ITM2B, SNAI2, FOXS1, CYGB, COLEC11, PLXDC2, TMEM98, SOX6, C1S, PLXDC1, PRSS1, CCDC80, GPX3, QSOX1, SOD3, SCPEP1, TMT1A, F3, ADH5, PRXL2A, CST1, EPHA3, PSIP1, HTRA3, GAS6, NFIX, DPT, ART4, GGT5, RBP1, OAF, STRA6, AKAP12, TSHZ2, PDE1A, NPC2, F10, ARL6IP5, POR, IGFBP4, SESN3, TSC22D1, CXCL12, GLUL, FHL2, IL6ST, FMO3, ANKRD35, TIMP1, ADH1B, FXYD1, PLEKHH2, CFI, DCN, PODN, C3, PTGDS, CLDN11, PRELP, ISCU, RUNX1T1, LXN, TNS2, PCSK1N, TMEM119, TMEM176B, COL15A1, NEGR1, LITAF, THBS4, WASF2, EID1, ELN, EMP2, MT-CYB, SOCS2, COL14A1, CTRB1, HEYL, APOL1, S100A13, ECHDC2, SVEP1, AGT, FXYD6, SLIT2, CYBRD1, APOD, FOXO3, CST3, ZBTB16, FRZB, IGFBP6, SELENOP, PIK3R1, ZEB1, NENF, PLAC9, FMO1, SELENOW, CTRC, TGM2, REG1B, C1orf21, EFEMP1, NFIB, INAFM1, C16orf89, SPON2, MT1X, PHLDB1, MT-ND3, LSAMP, MATN2, ABI3BP, APP, ZFP36L2, CFH, SEMA3C, TCEAL4, SFRP2, ECRG4, ITGBL1, CIRBP, N4BP2L2, SPARCL1, EMILIN1, FMO2, TCF21, PPP1R14A, LGALS3BP, GSTM3, PLEKHA5, BOC, GPNMB, DPEP1, LAMA2, CELA3A, LRP1, CHD9, KLF9, LAMP5, CPED1, PLD3, DPP7, PTCH1, PLSCR4, PRNP, GNG11, PTN, NR2F2, ENC1, ZCCHC24, DKK3, GOLIM4, TMEM204, SPTBN1
Column: 41467_2022_34081_MOESM5_ESM.xlsx-Top_DE_genes_per_cluster-Cluster_1
Caption: passed QC (see Methods) revealed 7 distinct CAF subtypes (Fig. 1i, j, Supplementary Data **2**)  Supplementary Data 2

Genes (414): DDX5, TNXB, SAMD4A, CRABP2, UAP1, RASD1, LRRFIP1, CDC42EP2, PLAC9, JUN, ATP1B3, CDKN1A, OAF, MFAP4, NFKBIA, YBX3, LRP1, REXO2, PGAP1, ANGPTL4, CCNH, SLC2A3, TNFAIP3, IGF1, GADD45B, GAS1, HSPA8, NUCB2, PODN, RGCC, LEPR, HSPB8, PDK4, TUBB2A, SLIT2, COLEC12, IL6, ACSL4, STOM, RANBP2, CEBPB, SEMA6A, SFPQ, SVEP1, QSOX1, PTPRS, PDLIM1, CTSC, BAG3, CFB, SFRP2, PHLDB1, DNAJB4, HBEGF, PPIC, ITM2A, STEAP2, NNMT, NME1, GPX3, BAG2, ATF3, PPP1R15B, MGP, FST, RARRES1, UCHL1, MGST1, EIF5A, VGLL3, TFPI2, STEAP1, KLF9, NFE2L2, WTAP, MLF1, TOP1, JUNB, EIF4A1, EMP1, SPARC, ICAM1, ADAMTS4, TACC1, TUBB6, FBLN2, EFEMP1, TNC, PTGDS, CTNNAL1, UGDH, ALDH1A3, EIF3A, MMP23B, SULF2, NOLC1, CCDC71L, CREB5, NECTIN2, NR4A3, C7, SLC20A1, TNFAIP6, SCRG1, TRIB1, ERF, CLDN11, FOS, EIF3J, ABI3BP, NR4A1, ETF1, MORF4L2, C1orf56, MT-CO2, JUND, SOD2, NFATC1, CHRDL1, IL6ST, CHD1, DCN, SRPX, PNRC1, PIM1, CREM, SERTAD1, ITGA5, G0S2, MCL1, TUBB4B, UGCG, COL16A1, NCOA7, SOCS3, S100A10, NFKBIZ, LDLR, RSPO3, CFH, EIF1AX, CFI, FBLN5, KLF10, OLFML3, SLC38A2, CCL2, BTG3, DPT, RHOQ, TMEM165, ZFAND5, MEDAG, LIF, USP53, C2, CD34, LRRC59, LMCD1, THBS4, NFATC2, SELENOK, F3, PTPN1, ZFP36, FOXO3, BAIAP2, SAT1, LGALS3BP, STK38L, MYADM, PROCR, PPA1, SDCBP, ELL2, EIF4A3, DKK1, MT2A, EGR1, AKIRIN1, NEXN, DNAJB1, TGIF1, ANXA2, COL14A1, C1R, MIDN, CST3, SLPI, NFIA, MYC, SEMA3C, MT1A, CCT2, SCARA5, CXCL12, SERPINE1, LTBP2, GABARAPL1, SLC19A2, PPP1R15A, DDAH1, PER2, FILIP1L, DHRS3, ANXA1, TNFRSF12A, OGN, ABL2, HSPH1, TCIM, PLAUR, MAFF, ATP1A1, CRISPLD2, NGFR, CSRNP1, SLIT3, CEBPD, PXDC1, APOE, HAS2, SH3D19, PLK3, HNRNPU, AREG, DUSP1, AMD1, ADAMTS1, BTG2, KPNA2, PTX3, PLSCR1, COL3A1, GADD45A, RGS4, SRM, EGR3, ANK2, FOSL1, NFKB1, CBLB, ANKRD28, GLIPR1, CILP, RGS2, ELN, GPRC5A, KDM6B, RBM39, MAP1B, SGK1, REL, IL33, PENK, RPL22L1, PCOLCE, IGFBP4, DDX3X, CCL11, CHMP1B, INS, NFIB, XBP1, C11orf96, PRSS1, BOC, THAP2, DDX21, WDR43, CLU, CNN1, HIF1A, MMP19, DIRAS3, VEGFA, GBP1, CLEC11A, PTGIS, RND3, ARID5B, ERRFI1, EGR2, C16orf89, CDC42SE1, CCNL1, B4GALT1, CXCL2, NAF1, PTP4A1, PHLDA1, LIMA1, CHI3L1, SERPING1, DNAJA1, MLLT11, ADH1B, HSPE1, SERPINF1, ID4, RFX2, IER3, STAT3, HNRNPAB, SF1, TMEM176A, FXYD1, PLPP1, ANGPTL1, KLF6, CITED2, SKIL, IGF2, SAR1A, FKBP11, PDLIM3, OAT, CCDC80, CFD, MT1X, MIDEAS, IL1R1, ADAM17, DUSP5, FBN1, LMNA, CCN2, DCUN1D3, CPXM1, HAS1, OSR1, C1S, NUCLEOLIN, NR4A2, SFRP1, SYAP1, LHFPL2, LXN, UBC, CXCL1, HSPB6, TIMP1, GSN, SCG2, WEE1, TSC22D2, HOMER1, S100A13, MAPRE1, FSTL1, PLA2G2A, PTGS2, HSPA5, NAMPT, GFPT2, LOX, CTRB2, CLCF1, SPARCL1, STRAP, ZFP36L1, CCN1, IGFBP6, BDKRB1, SELENOS, FAM133B, SELENOP, CYCS, PRDX4, KLF4, AKAP12, MFAP5, UGP2, INMT, SERPINE2, TIPARP, PI16, SFRP4, PDGFRA, IFI27, OLFML2B, ABCA8, PAPPA, TMT1A, IFI6, FBLN1, MT1M, AMOTL2, HSP90B1, TMEM176B, NOP16, GEM, NTRK2, FKBP1A, FOSB, CYP1B1, THBS1, RHOB, CXCL3, FGF7, ITM2B, GNG11, HSD11B1, MAT2A, CD248, KLF2, FSTL3, C3, TENT5A, SPTSSA, RDH10, COL6A1, CD63, PRDX6
Column: 41467_2022_34081_MOESM5_ESM.xlsx-Top_DE_genes_per_cluster-Cluster_2
Caption: passed QC (see Methods) revealed 7 distinct CAF subtypes (Fig. 1i, j, Supplementary Data **2**)  Supplementary Data 2

Genes (583): SH2B3, CRIP1, GRB2, STEAP4, GPR171, FBLIM1, ARHGAP45, S100A9, NEURL1B, FHL5, FPR1, TUBA4A, SLC7A5, VSIG4, C1QB, MAT2A, PTP4A3, PICALM, PDGFRB, TPPP3, PARVG, CSF2RA, HLA-DQA1, EFHD1, HRH2, A2M, IKZF1, SNCG, EIF3K, NKG7, C1QC, FGD4, LCK, SRSF7, HLA-DPB1, BIRC3, ISG20, CDKN1B, ARHGAP30, LIMD2, RPS29, STXBP2, KLRB1, COXFA4L2, CYRIB, SORT1, GRK5, IFI30, SELL, CKLF, MT-ND2, CCL21, CORO1A, ATM, FCGR1A, ANKRD44, C1orf162, NDRG2, SPARCL1, LCP2, IFITM1, ADISSP, SERPINI1, IGLL5, ANGPT2, PPP1R14A, ANP32B, CD14, GZMA, MTHFD2, FYB1, LGI4, DENND3, OAZ2, MT-ND1, BAZ1A, EMB, CXCL16, FCER1G, ATP1B3, B2M, SP100, IFNGR1, CREM, CRIP2, CDC42SE1, GPR65, GNLY, RHBDF2, FAM13C, BCAM, GCA, TXNIP, ATP6V0B, ASAH1, KLHL23, PTGER1, SLC7A2, EGFL6, HLA-DQB1, NOTCH3, MACROH2A1, CD247, CXCR6, LSP1, RPS19, MOB1A, GPSM3, CDC42EP4, ADGRF5, ARPC5, DOCK8, RASGRP2, TREM2, SIT1, TSC22D4, XCL2, HCST, GZMH, GPR183, ARHGAP29, SMAP2, CDC42SE2, LPL, KCNK17, WAS, ECE1, ARHGEF7, AIF1, CD4, CCND3, PGF, ETS2, BIN2, GUCY1B1, HLA-DMA, SELENOT, ARHGEF1, RSRP1, YWHAB, LMOD1, KMT2E, PARM1, PSMB10, TYMP, NUDT4, ETS1, RASSF4, STOM, HIPK2, WDR74, GPX1, SYTL3, COX4I1, FILIP1, APOE, ITGA7, GK, TNFAIP8, MT1A, LRRFIP1, HMGN3, PPP1CA, RNASE6, CYTH4, VAMP8, PNRC1, C1QTNF1, PRKCB, ACP5, EPS8, BLOC1S1, CD96, CCL4, PHLDA1, HLA-E, VASP, S100A8, MAP3K20, APOC1, BTG1, ABCC9, HLA-DRB1, MS4A4A, CYBB, HMOX1, ARHGAP9, DUSP2, FGL2, COL4A2, PRPF38B, CDH6, HLA-C, SPI1, ADCY3, MGAT4A, BAZ2A, KCNJ8, PPP1R12A, PTPRE, S100A4, ITGB2, MSR1, ZNF331, RNF152, GPRC5C, ARHGAP15, ALOX5AP, GPX3, CD79A, AP1S2, CEBPD, ARPC3, CD3G, RAB20, SLC11A1, HCK, GIMAP5, GGA1, H3-3A, NAMPT, CLEC7A, JAG1, RGS10, CMTM7, GZMM, HMOX2, RAC2, PTPN7, HLA-DMB, SRGN, JAML, SYNPO2, NR2F2, PFN1, ITSN2, OAZ1, SMCHD1, CD3E, SYNE2, CTSW, ID2, HLA-DQA2, LY86, ANGPT1, EDNRB, COX4I2, ENPEP, ATP5MG, NCK2, MS4A7, MS4A1, RASD1, PTMA, RETN, PNISR, CYCS, CYTIP, PLAC8, SERPINB9, RGS1, PTPRCAP, PACSIN2, PTK2, FABP5, PPP1CB, OLFML2A, TBC1D1, CALHM6, C5AR1, S1PR3, ARRB2, TSPAN14, JADE1, TINAGL1, HAVCR2, B3GNT2, PSMB9, RGS2, CSTA, LPXN, SLCO2B1, RNASET2, EVI2A, MT-ATP6, MIDN, HIGD1B, MAPRE2, CLEC10A, LST1, CHN1, GZMK, ARHGEF17, ARID5A, ARHGDIB, MEF2C, PRKCH, TNFRSF1B, RUNX3, MSN, FCGR2A, CYBA, NIBAN1, RILPL2, IL10RA, CTRB2, EBF1, SAT1, MNDA, ATP5MC2, THBD, MGLL, PHACTR1, DAZAP2, SOCS1, CCL20, CD86, FCMR, CD74, HIF1A, ELF1, MAFB, HMGB2, SH3KBP1, LAT, CLEC4E, SOD3, PAG1, CD53, NCF2, CSPG4, MYO1F, STK4, STAB1, PLCE1, SLA, CD3D, TNFSF13B, PPY, SH3BGRL3, GIMAP4, LYZ, SP110, IL7R, PRXL2A, FCGR3A, CD52, VSIR, UQCRB, ICAM3, PLXND1, NFASC, MPEG1, LYSMD2, TIGIT, GIMAP1, ADAMTS4, LILRB4, ADIRF, CD48, CD79B, RERGL, TMEM107, MAP3K7CL, TRAF3IP3, GPR4, ABRACL, NID1, TBX2, HLA-F, ANP32A, AKNA, OLR1, RHOH, PLAAT4, ABI3, UTRN, EZR, DOK2, ACAP1, HLA-DPA1, UCP2, MS4A6A, MYO1G, LHFPL6, PRF1, H3-3B, NRARP, CLMN, CFLAR, SLCO3A1, PPP1R18, COL18A1, FERMT3, MYH11, ISG15, GSTK1, PREX1, COL4A1, RHOG, SLC2A3, IFITM2, COX7B, MT-CO3, BCL6, UBXN1, LDHB, LAIR1, TFPI, FABP4, HES4, ANKRD12, MT-ND4, MT1M, FXYD5, RIPOR2, CD163, EVL, CSF3R, COTL1, CXCR4, CD44, FGR, PPP1R12B, TNFRSF21, CSRP2, GLUL, FBP1, ZEB2, SLC1A3, OSTF1, INPP4B, CCL5, GPRIN3, FMNL1, ANKRD11, POMP, PTPRC, FAM162B, ADAMTS9, PSME2, TPM3, PIK3IP1, C11orf96, EEF1D, TBC1D10C, SAMSN1, PDGFA, LCP1, CARD16, PDK4, CCDC102B, CD7, IGSF6, REL, MCAM, ADAP2, CTSD, TKT, SARAF, TFRC, ADAMTS1, SLC25A5, CPVL, LAPTM5, ITGA1, RCAN2, BATF, HCLS1, PTPN6, MZB1, LITAF, NCF1, PLEK, PPP2R5C, TOB1, UBA2, HLA-A, FCN1, CPM, SAMHD1, MT-CO2, CD69, CD36, NR4A2, STK17B, CD8B, RHOB, PABPC1, PLAC9, SPOCK2, PRR13, RPS7, LTB, APBB1IP, JAK1, PSMB8, NLRP3, ANAPC16, CD84, SLC38A11, IRF8, EVI2B, COXFA4L3, GLRX, CCL3, CAPG, CLIC1, CRISPLD2, TNFAIP3, FCGR2B, RB1, MT-CO1, PIP4K2A, SELPLG, GIMAP7, TYROBP, PRDM1, SOCS3, ZFP36L2, MDM4, PFKFB3, MYO1B, SORL1, CD93, PYCARD, ZFHX3, GJA4, ISYNA1, APLP2, FKBP5, C1QA, ADA2, FPR3, RGS5, GPR34, RCSD1, NKTR, GJC1, RNF213, GUCY1A2, HLA-B, MT1F, CD37, PTEN, CD27, TACC1, ZBTB16, CELF2, TLR2, CD68, BCL2A1, RESF1, KLRD1, GMFG, CHCHD10, EPAS1, ROCK1, TBXAS1, APOLD1, SYNGR2, CD8A, MAP1B, GZMB, LEPROTL1, CMC1, LURAP1L, TNS1, HLA-DRA, HEYL, LIPA, CSF1R, CTSS, TMSB4X, PSME1, ENSA, C3AR1, APOBEC3G, CD2, IL2RG, ESAM, CST7, PCSK7
Column: 41467_2022_34081_MOESM5_ESM.xlsx-Top_DE_genes_per_cluster-Cluster_3
Caption: passed QC (see Methods) revealed 7 distinct CAF subtypes (Fig. 1i, j, Supplementary Data **2**)  Supplementary Data 2

Genes (526): COX7A2L, WDR83OS, RABGGTB, RPS3, CLEC2B, CEBPG, TSLP, JMJD6, ANG, EMC3, CIAO2B, WBP2, PTGES, RPL37, ADRM1, RPS13, RPS6, SLC38A5, TMED1, TATDN1, RPL36A, RND3, PHF1, SF3B6, PA2G4, RNPS1, NINJ1, SPCS2, LETMD1, TAF1D, BTF3, NDUFA6, SLC25A6, ESD, RPL23A, CCL26, UBE2D2, GPI, KIFC3, WFDC3, AK2, CPE, TMEM45A, RPL7A, BRI3, SQSTM1, BCAS2, DDIT4, HEBP1, RPS28, HSPD1, DNTTIP1, IER3, EIF3F, PGAM1, ALKBH7, MED10, SCG5, TUBA1C, SERPINE1, EEF1D, CCT8, MEA1, INSIG1, UBE2D3, COA8, VAMP3, RACK1, SPCS1, H2AC18, PTP4A1, CFAP36, RPL7, GAPDH, RPL9, TNFRSF12A, SEC62, SELENOK, FTL, SKP1, VBP1, RPLP1, LARP6, RPLP0, RBM8A, GSTO1, THUMPD2, PCNP, LDHA, RPL23, RPL31, BLVRB, TMX1, SMIM20, EEF1A1, ATP6V1C1, RPL30, UBC, TOMM7, TMEM258, CHCHD3, METTL26, CACYBP, ERRFI1, RPS2, IMP3, CHMP5, SDHB, RPS19, RPL19, P4HA2, CDCP1, RPS23, EIF4A2, COX7C, ANAPC16, GID8, EMP3, TRMT112, MORF4L1, NOL3, CAMLG, PGRMC1, DCXR, RPL4, ATP6V0B, SCOC, CA9, MXI1, BTG3, HSP90AB1, BNIP3L, CMPK1, TMEM91, RPL10, ATP5MK, P4HA1, NMB, UQCRB, PFDN5, CAV1, SEC61G, RPL27, CLDN12, TCP1, HSD17B14, TOMM40, RPS26, RPL34, GSDME, ZNHIT3, GDF15, CD44, ZNF581, RPL15, RPS27, RPS18, LPCAT2, GHITM, RPS3A, CSDE1, TIMM9, AK4, NDUFS5, RPL11, EVI2A, CCNB1IP1, HMGA1, NDUFC1, CD68, RPS15A, ERO1A, LTAP1, ADM, VDAC2, MRPL21, RPL13A, SNAPC1, EIF3G, H3-3B, POLD2, FAU, RPS11, RPL17, CHCHD2, NUDC, RPL26, GNAI3, UBA2, SH3BP5, EIF3L, SAP18, GPN3, RPL6, WDR45B, MAP2K1, SLC16A3, RPL18, NOL7, CLTA, ANP32B, PFDN2, RPS7, NACA, DARS1, VAPA, NXT1, PLP2, LAMTOR4, GOLGA7, CHD1L, PABPC1, DDIT3, SYPL1, CSTB, SNRPA1, HSPA13, COMMD6, NOP53, RPL24, H1-2, RPL32, C9orf78, SMS, SAT2, MPC2, RPS10, MIF, COX20, PKM, ENO1, PSMD12, HILPDA, RPS24, CNBP, RPS4Y1, RBIS, RFK, CGRRF1, DHRS7, CFAP68, ST13, GBE1, CTSB, VAMP2, RPS27A, RNF187, MRPL10, INSIG2, EIF1B, PCMT1, MRPL1, EGLN3, ZFAND2A, LTA4H, MT2A, SLC16A1, EIF3E, PSMD8, TOMM20, SPOCD1, CDH13, PAPOLA, RPL39, AIP, NPM1, RPS16, OSER1, CISD2, IFFO1, MRFAP1, STRAP, CTSL, RTRAF, ARL6IP6, SMIM26, SLC2A3, NDUFS4, MRPL54, RPS5, FKBP4, UBE2B, UBA52, OAZ1, GOLT1B, TRIB3, BCAP31, RTF2, PLAUR, EIF4B, MT1X, RPL10A, SVIP, TM4SF1, CCDC85B, RPL36, KAT5, ARG2, TGIF1, TMEM256, TPD52L2, STMN2, UBE2V2, TMED2, RPL37A, TXN, UQCRH, RPS8, RBCK1, S100A16, EIF1AY, LAGE3, CTSD, CDKN1A, TM2D1, NDUFAF2, RSL24D1, APH1A, AMN1, VIM, CA12, RSL1D1, COX16, TBCA, RPL14, FAM162A, SNRPD2, CARD19, MT1E, ENTHD1, CCDC59, CNIH1, TGFBI, SF3B5, EIF3H, ALKBH5, ANGPTL4, CLDND1, RPS29, LGALS3, RPL28, CIRBP, TAF9, HSPA9, FTH1, RPL36AL, ENO2, RPSA2, TMEM68, ANXA5, NT5E, RPS25, TPI1, NBEAL1, WDR54, VMA22, ARLN, MMADHC, MRPL51, UBXN1, RPS14, RBPJ, ZNF90, RPLP2, RPS15, SPAG4, TAF7, DGUOK, CCNG1, FXYD5, SARAF, PSMB7, SLC6A8, BRIX1, RPL35, RPS20, EIF3D, H2AZ1, TDRD3, C11orf58, PFKP, CMIP, RPS21, DEK, RAB34, ALDOC, RPS19BP1, MRPS6, RPL5, SLC2A1, CCNI, SLC25A24, EIF1, TMSB10, TREM1, RPL29, CNOT7, CKS2, ATP6V1F, MAD1L1, UPP1, DHPS, ATP5MC2, EEF1B2, EIF3I, C19orf53, SMIM29, RPSA, RPS17, PGK1, TOMM22, CDK4, PLOD2, EIF5, DNAJA2, GRPEL1, TMEM18, CCT4, PNCK, SPP1, RPL38, ALDOA, SYF2, ATP2B1, ADIPOR1, SRP68, TXNL1, SPINK1, HNRNPC, NUDT2, PTMA, ATF4, MCRIP2, HPCAL1, RPL41, PCBP1, SLC43A3, RNF7, PLAAT3, SLC3A2, PTGES3, PHB2, ATP6V1G1, LAMTOR5, MOB4, HK2, RPL18A, PLIN2, MZT1, TPSAB1, TMEM158, JAGN1, COX7A2, POLR1D, RAD23A, DNAJB9, H1-0, MME, NDRG1, STIP1, PPP1R15A, STOML2, STC1, RPL8, CNIH4, OXA1L, ACTG1, PABPC4, ZFAND1, PHB1, INS, ADSS2, RPL21, RPS12, VEGFA, GDNF, TCEA1, EIF2A, RPS9, COX6B1, HINT1, BNIP3, COPS2, SH3BGRL3, RPL12, PHPT1, RBM7, ANKRD37, VDAC1, EIF3M, RPL13, BTF3L4, IGBP1, PNRC1, SBDS, FAM174C, ITGA5, EEF2, POLE4, MICA, EIF4H, RPL3, ATP6V1B2, ARL6IP1, RPS27L, SCGB3A1, RPL27A, BTG1, PSMA7, TMEM38B, EIF2S2, SDCBP, PCNA, POLR2I, PERP, DNAJB2, POLR2C, NAP1L1, ATF5, RPL35A, EMC4, RPA3, NAE1, RPL22, AIMP1, ZNF395
Column: 41467_2022_34081_MOESM5_ESM.xlsx-Top_DE_genes_per_cluster-Cluster_4
Caption: passed QC (see Methods) revealed 7 distinct CAF subtypes (Fig. 1i, j, Supplementary Data **2**)  Supplementary Data 2

Genes (831): GUCY1A1, NAA38, HIPK2, DIAPH3, ARPC5L, YWHAH, EXOSC9, AOC3, PSMC3IP, SDHAF3, COX5B, TRIR, COA3, THRAP3, UTRN, UBE2N, ENY2, SKA3, ASF1B, CA2, PTP4A3, NUDT1, SRSF2, SRSF3, JAK1, CDC6, MICOS10, NDUFS8, MLEC, TPM2, NDUFB11, RAB13, RANBP1, GMPS, MCAM, APOLD1, PSMB6, UFD1, SGO1, CBX3, COL4A1, RHEB, SERPINI1, CDCA7, SGCB, ACTN4, NCAPD2, MZT2B, PRKDC, MRPL18, MTHFD2, NUTF2, HJURP, CDC25B, SLC12A2, SNRPB, WDR76, PDLIM1, SPARCL1, RAD21, ADAMTS4, C1orf54, MNS1, MCM2, DYNLT1, PARK7, MAD2L1, NDUFS3, TMEM106C, DLC1, CKS2, TUBA1B, CENPN, ARHGEF17, NDUFA2, FILIP1, SYNM, RNASEH2B, MGLL, PTMS, PDGFA, HMGB1, CHCHD10, LSM4, CENPH, CENPK, LAMC1, JPT1, CHST2, ATP5MC1, SKA2, EIF4G2, SLIT3, ACAT2, NES, HSP90AA1, TRPC6, TPPP3, YWHAB, MAP3K13, KCNE4, OAS3, PPIH, PXDN, ATP5MK, HINT1, NUCLEOLIN, ACADVL, RFC4, CKAP2, COX4I2, TMEM160, RPL39L, BRCA1, GAPDH, EPB41L1, PIMREG, ROCK2, NUDT4, MTCH2, TINAGL1, CCL8, MYO1C, H2AZ1, ARPC2, PDE8A, SMTN, FAM241A, RASL12, RRM1, DTYMK, MRPL13, ANP32E, CALM2, LPL, UQCRQ, ATP5MC3, SMC6, DYNC2I2, NRARP, PSMB9, TACC1, SPTSSA, MCM4, PDGFRB, CSRP2, CCM2, RUSC1, ADCY3, MRPL22, ARL6IP1, GMFG, EPS8, TK1, NEURL1B, KCNJ8, MYO1B, CDCA5, ASPM, IMMT, HIPK1, BLOC1S1, MND1, RASD1, ADISSP, ANGPT2, NDUFA11, EFHD1, CMC2, HERC2, AP2S1, RASGRP2, MOCS1, POLE3, PDZD11, GLRX3, KIF2C, FRMD3, PPM1G, BCAP29, AURKA, CCDC34, SLIRP, MRPS11, UBE2L3, NDUFB2, RSU1, KIF22, TBX2, EGFLAM, CIT, BIRC5, CENPF, VASP, PSME2, UQCRC1, CCNB2, GAMT, MPRIP, PARM1, COL9A1, CCDC14, LBR, SMC2, ARHGAP26, UBE2A, NAB1, NCAPD3, OSTF1, CKAP2L, KLHL42, MIS18BP1, NDUFB1, PPP2CA, MRPL12, DEK, NOTCH3, HMGB3, UBB, RHOA, NID2, DONSON, DDX39A, MAGOHB, NRGN, DHFR, CLIC1, LGI4, CCNA2, ELOC, CDCA3, PTN, KNSTRN, CHSY1, CALM1, KNL1, POLD2, CENPW, CSPG4, RB1, PHLDA1, ATP5MG, IGFBP2, TIMM8B, ATP1B3, NDUFV3, LZTS1, PAG1, VRK1, DRAP1, POMP, HNRNPM, RASSF1, ADAMTS9, CAMK2N1, RPL22L1, STMN1, CKAP5, H3-3A, PXMP2, ECE1, NDUFA12, SSBP1, CCDC102B, SRRM1, HDAC2, XRCC5, PCLAF, DGKH, ATG3, C1QTNF1, NUDT5, COX8A, PSRC1, LURAP1L, TMSB15A, HMGN1, LYPD1, NUDT8, PPP1R12B, ESCO2, ATP5F1A, KIF11, PEAK1, CDCA7L, ACTA2, ANAPC11, SRP9, ZMIZ1, ZWINT, MRPL47, FKBP3, FAT1, LSM3, KIF14, KMT5A, SH3KBP1, RNF152, CDK4, VPS13D, ACTG2, GJA4, MCM6, COXFA4L2, NDUFS6, FAM111B, TUBG1, CEP55, GPAT2, SMC3, FAM110A, RCSD1, ARHGEF7, COL18A1, BOLA3, NUCKS1, CFL1, BAZ1A, EGFL6, COX5A, EIF4EBP1, HNRNPR, HMGB2, NID1, ARHGAP29, ZEB2, MFGE8, MCUR1, C5orf24, EIF2S2, GLRX5, COX7A2, SSRP1, PIN1, MTHFD1, MYH9, MT-CO2, LAMA4, SFPQ, POGLUT3, LIG1, CYCS, BANF1, CAVIN3, UQCR10, PLCE1, FABP5, ACOT7, HNRNPK, TRIP13, PAICS, CDKN2D, TPRKB, RPA1, YWHAQ, CENPM, PMEPA1, UBE2T, SLC25A3, GADD45GIP1, GJC1, TDO2, CLSPN, ABI2, SPC24, LRR1, GUCY1A2, IKBIP, HMGN3, GPR4, ZWILCH, GMNN, ACYP1, MRPL36, BUB3, SACK1D, CALM3, B3GNT2, HNRNPA1, TNFRSF21, CAV1, CENPE, CDKN3, INPP4B, PAQR4, TYMS, OAZ2, LHFPL6, PSMA5, SNRPA, CDC20, IQGAP3, ATP2B4, TAGLN2, TNC, CCNB1, C1QTNF2, ALG9, TBC1D1, U2AF1, NDUFB3, HIP1, NEDD8, MSN, POLD3, FABP4, RNASEH2A, DPY19L2, MYL9, TXNDC17, MLF2, PI15, AFAP1L2, NDC80, RAD51, PPP1R14B, NDUFB10, CCDC18, CENPA, NSD2, H4C3, PPIA, MAP1B, SAC3D1, CSE1L, PRIM2, PNKD, PTK2, TACC3, ATP5IF1, HELLS, NDUFA6, MCM10, BCL7C, MYLK, ECT2, MYH11, PPA1, MYBL2, MXD3, CD36, DMD, RGS5, ADAP2, COL5A3, ATP5PF, ADAMTS1, RNASEH2C, KTN1, HNRNPAB, DEPDC1, DTL, RFC3, PFN1, GGH, SLC7A2, SDC2, C21orf58, TMX3, KIF20B, PCNA, SMARCC1, EIF1AX, UBE2C, MKI67, PSMD8, RBBP4, SMC4, AURKB, HSPE1, TARS1, EZH2, STK39, TMPO, SMARCA4, LMNB1, TUBB6, EDNRB, ITGA7, ARPC1A, PACSIN2, OLFML2A, CDKN2C, PRDX3, DSN1, SNRPE, CAP1, RAD23A, GPM6B, UBA2, ETS1, CCT2, MT-CO1, ILF3, H2AX, LDHB, UQCRFS1, WFDC1, HEYL, HMGN2, BAZ1B, NAP1L4, NGF, SORT1, LASP1, HSPD1, COX6A1, IQGAP1, EMC9, RACGAP1, EZR, NPNT, TLN1, NXPH4, CAMTA1, OR51E1, HIF1A, KLHL23, CFAP20, SNRPD3, CDH6, S1PR3, PIGX, NCOA7, CD59, TFPI, SAE1, ISYNA1, LSM2, SPC25, IMPA2, HPRT1, ATP5F1B, ARID1A, MEF2C, AGRN, PAFAH1B3, CPM, PSMC5, TPI1, CD44, ENDOG, NRM, MAP3K7CL, TOB1, ITGA1, HP1BP3, HIGD1B, FJX1, STOM, H2AZ2, HNRNPD, BCAM, TRAPPC1, NDUFV2, MCM5, PA2G4, KIF23, KPNB1, RBX1, ATAD2, CHCHD3, SEMA5B, HAT1, RHOC, PHF19, FOXM1, ARHGAP11B, PKMYT1, CHCHD2, RPA3, CAV2, PHLDA2, ARL6IP6, OLFML2B, TCF19, IPO7, COBLL1, ARHGEF12, AMD1, TMEM165, EIF4G1, PICALM, GAS2L1, FKBP4, EPAS1, FH, RAD51AP1, MAZ, DNMT1, DENND5A, NR2F2, HSPA2, PPDPF, MACROH2A1, SLBP, GNB1, AURKAIP1, ANP32B, EBNA1BP2, VPS29, EHD2, DCTN3, UQCC2, RRM2, NOP56, ESAM, GTSE1, CD4, RFC2, CCDC124, ID4, VIM, SNRPF, CALD1, KIF20A, UACA, EBF1, TESC, PSIP1, GPX3, HNRNPU, RAP2A, NCAPG, KIF4A, DDX46, TROAP, MAP3K20, ORC6, PRR11, NASP, ERH, TPX2, RCAN2, MKKS, KIAA0040, MARCKSL1, FEN1, PPP1CA, SNRPG, VCL, MYL6, NIBAN1, PRTFDC1, MZT1, HEY2, CYC1, ACAN, ITGB1, BARD1, SNRK, TRPV2, CCND1, FAM13C, ADGRA2, TOP2A, HINT2, COMMD4, SNRPD1, UBE2S, ADIRF, BMP1, PCBP1, HNRNPF, CCDC28B, FANCA, CHN1, HNRNPA3, IPO5, CDK2, USP1, DBI, SMIM12, PDCD5, IDH2, TMSB4X, SLC38A11, NUF2, CENPU, TPR, DYNLL1, PARP1, RALY, CENPB, SET, IFT25, SLC25A5, PHGDH, HDGF, COX6B1, ZNF367, ITGB3BP, BCL2L12, IFT43, PLAC9, UQCRH, SMC1A, PRC1, TMEM107, ARHGAP11A, GPRC5C, SUPT16H, FRMD4A, NME1, ICMT, PTMA, PSMA4, GTF3C6, PDE5A, PLXDC1, SYNE2, ADGRF5, LSM5, COX7B, COL4A2, FAM111A, KCNK17, NUSAP1, ATAD5, DNAJC9, ANGPT1, MTCL2, ABHD3, TBCB, ANGPTL4, PDE3A, CKS1B, ACTL6A, PGAM1, KIFC1, CCP110, ANLN, NDUFS5, CDK1, FANCI, LMNA, GRK5, YBX1, NUDT15, SNCG, DHX15, TUBB, KPNA2, CCDC167, CDT1, PGF, CCT6A, FIBP, NCK2, DUSP14, DAAM2, CCDC88A, RPS7, TOMM40, CHAF1A, SRSF7, JAG1, TEX30, CRIP1, CKLF, PPP1R14A, SGO2, PSMC3, MCM3, MELK, C4orf46, PSMD11, ATP5MF, MAPRE1, CRIP2, YWHAZ, FBXO5, TIMM10, SIVA1, FUS, HMMR, PGP, DLGAP5, CCDC3, PTTG1, EXOSC8, NCAPG2, NME4, LMNB2, PBK, ANP32A, TFDP1, ENPEP, TRIM28, MCM7, SOD3, FDPS, A2M, FAM162B, GGCT, NONO, HES4, ARHGAP15, CBX5, GUCY1B1, FOXS1, ATP5PO, NFASC, STEAP4, COX4I1, THY1, GINS2, RAN, XPO1, ARHGDIB, MEA1, RABL6, CDCA4, SHCBP1, PDK4, MT-CO3, NNT, HAUS1, ABCC9, TUBB4B, RBBP7, NDUFB6, NSD3, HNRNPDL, ARPC5, SUMO2, CSTF3, DUT, CLMN, HNRNPA2B1, CCT5
Column: 41467_2022_34081_MOESM5_ESM.xlsx-Top_DE_genes_per_cluster-Cluster_5
Caption: passed QC (see Methods) revealed 7 distinct CAF subtypes (Fig. 1i, j, Supplementary Data **2**)  Supplementary Data 2

Paper: PMC9622893 (part 1 of 3)
